Paper: PMC10266074
Source: Rummagene, which extracts columns of genes from supplementary tables. Genes are given as human symbols even where the study used another organism, and not in the table's order.

Column: ijbsv19p2711s1.pdf-5-Gene
Caption: Supplementary figures and tables  Click here for additional data file
Genes (9): TGFB2, CCN1, BIRC5, AJUBA, CCN2, AMOTL1, GAPDH, AXL, TEAD4
